Source: Rummagene, which extracts columns of genes from supplementary tables. Genes are given as human symbols even where the study used another organism, and not in the table's order.

Genes (23): BST1 CCDC62 DDRGK1 DLG2 FGF20 GCH1 GPNMB HLA-DQB1 INPP5F ITGA8 LRRK2 MAPT MCCC1 MMP16 NMD3 RIT2 SIPA1L2 SNCA SPPL2B STK39 TMEM229B USP25 VPS13C
Column: nihms610183.nxml--Joint_phase_19_081_cases_and_100_833_controls
Caption: lambda values standardized to a scale of 1000 cases and 1000 controls, see Supplementary **Table 1**  Results of discovery and replication association analysesNearest gene(s)GBA/SYT11RAB7L1/NUCKS1SIPA1L2ACMSD/TMEM163STK39KRT8P25/APOOP2MCCC1TMEM175/GAK/DGKQBST1FAM47E/SCARB2SNCAHLA-DQB1GPNMBINPP5FDLG2MIR4697LRRK2CCDC62GCH1TMEM229BVPS13CBCKDK/STX1BMAPTRIT2SPPL2BDDRGK1NMD3FGF20MMP16ITGA8SREBF/RAI1USP25

Paper: PMC4146673
